Paper: PMC10103953 (part 2 of 3)
Source: Rummagene, which extracts columns of genes from supplementary tables. Genes are given as human symbols even where the study used another organism, and not in the table's order.

Column: media-6.xlsx-down-gene
Genes (428): ACTB, ACTG1, ACTN1, ADIRF, AHNAK, ANAPC11, ANKRD30A, ANKRD36C, ANP32A, ANXA11, ANXA3, AP1S1, AP2S1, APRT, ARHGDIB, ARLN, ARPC2, ARPC3, ATOX1, ATP1B1, ATP5F1C, ATP5F1D, ATP5F1E, ATP5IF1, ATP5MC1, ATP5MC3, ATP5MF, ATP5MG, ATP5MJ, ATP5MK, ATP5PD, ATP5PF, ATP6V0E1, AURKAIP1, B2M, BAMBI, BATF, BCL7C, BOLA3, BRK1, BST2, BZW1, C19orf53, C1QBP, C1orf21, CALM2, CAP1, CAPZB, CARD19, CARHSP1, CCND1, CCT2, CCT3, CCT6A, CD24, CD47, CD59, CD63, CD9, CEACAM5, CEACAM6, CEBPD, CENPX, CFL1, CHCHD1, CHCHD10, CHLSN, CHMP2A, CIB1, CISD3, CITED4, CLDN3, CLDN7, CLTB, CNN3, COA3, COA4, COMMD3, COPS9, COX5A, COX5B, COX6B1, COX6C, COX7A2, COXFA4, COXFA4L3, CRIP1, CSTB, CTBP2, CYB5A, DBI, DCTPP1, DEGS2, DMKN, DNAJC15, DSP, DUSP4, DYNLL1, DYNLT1, EBPL, ECHS1, EDN1, EEF1E1, EFHD2, EGLN3, EID1, EIF5A, ELF3, ELOB, EMP2, ENAH, ENO1, EPPK1, ERH, EVA1B, EZR, FAM120A, FARP1, FKBP3, FKBP4, FLNA, FLYWCH2, FXYD3, FXYD5, GADD45GIP1, GAPDH, GATA3, GEMIN6, GFUS, GLUL, GNG5, GOLM1, GPRC5A, GSTM3, GSTO1, GTF2A2, GTF3C6, H1-2, H2AJ, H3-3A, HIGD1A, HK1, HMGB1, HNRNPA2B1, HNRNPD, HNRNPM, HRAS, HSBP1, HSD17B10, HSP90AA1, HSPA8, HSPB1, HSPE1, IER3, IFITM2, IFITM3, IGFBP4, IL13RA1, IMP3, ITGB1BP1, JPT1, KRT18, KRT19, KRT23, KRT7, KRT8, KRT80, KRT81, KTN1, LAMTOR4, LAMTOR5, LAPTM4B, LDHA, LEPROTL1, LSM2, LSM3, LSM4, LSM5, LSM7, LY6E, MACC1, MACROH2A1, MALSU1, MARCKSL1, MAT2A, MCRIP2, METTL26, MGST3, MICOS10, MICOS13, MIF, MLF2, MRPL12, MRPL13, MRPL14, MRPL15, MRPL20, MRPL21, MRPL22, MRPL3, MRPL34, MRPL36, MRPL4, MRPL40, MRPL41, MRPL47, MRPL51, MRPL57, MRPS18C, MRPS21, MRPS23, MRPS25, MRPS34, MRPS7, MTLN, MUC1, MYH9, MYL12A, MYL12B, MYL6, MYO1B, MZT2B, NDUFA12, NDUFA2, NDUFAB1, NDUFAF3, NDUFAF8, NDUFB1, NDUFB10, NDUFB2, NDUFB3, NDUFB4, NDUFB6, NDUFB7, NDUFB8, NDUFB9, NDUFC1, NDUFC2, NDUFS5, NDUFS6, NDUFV2, NEDD8, NHERF1, NHP2, NME1, NME4, NOP10, NR2F6, NUTF2, OBP2B, OLA1, ORMDL2, PARK7, PDCD5, PDCD6, PDLIM4, PFDN5, PFN1, PGK1, PGLS, PHB1, PIP, PKM, PLAAT4, POLR2F, POLR2H, POLR2L, POLR3K, POMP, PPA1, PPIA, PPP1R14B, PRDX1, PRDX2, PRELID1, PRKDC, PRLR, PSMA1, PSMA2, PSMA4, PSMA5, PSMA7, PSMB1, PSMB2, PSMB3, PSMB5, PSMB7, PSMB8, PSME2, PSMG4, PTMS, PYCARD, RAB11FIP1, RAB25, RAN, RANBP1, RARA, RBP7, RBX1, REEP5, RER1, REX1BD, RHOA, RHOC, RHOV, RNF213, RPL23, RPL23A, RPL26L1, RPL27, RPL27A, RPL7, RPS2, RPS26, RRP7A, RRS1, RUNX1, RUVBL1, S100A1, S100A10, S100A11, S100A13, SCGB1D2, SCGB2A1, SCGB2A2, SDHC, SDR16C5, SELENOW, SEPTIN9, SERHL2, SERPINB1, SET, SF3B6, SFPQ, SH3BGRL3, SKP1, SLC40A1, SLIRP, SLX9, SMIM19, SMIM22, SNF8, SNRNP25, SNRPB, SNRPC, SNRPD1, SNRPD2, SNRPD3, SNRPE, SNRPF, SNRPG, SOX9, SPCS1, SQOR, SRI, SRP14, SRPK1, SRSF2, SRSF3, SRSF7, SRSF9, SSB, SSBP1, STOML2, SUB1, SUMO2, SYNGR2, SYTL2, TACSTD2, TALDO1, TFAP2B, TFF1, TFF3, TIMCC, TIMM10, TIMM8B, TIMP1, TLE5, TM4SF1, TMA7, TMBIM4, TMC5, TMEM126A, TMEM147, TMEM14B, TMEM160, TMEM165, TMEM179B, TMEM238, TMSB4X, TPI1, TPM1, TPM3, TPM4, TRAPPC2L, TRPS1, TSFM, TSPAN15, TSPO, TUBA1A, TUBB, TUBB4B, TXN, TXNDC17, TYMP, UBA52, UBE2L3, UBE2N, UBL5, UQCC3, UQCR10, UQCR11, UQCRH, UQCRQ, USP53, VAMP8, VCL, VDAC3, VMP1, VPS29, VSIG10L2, WFDC2, XBP1, XPO1, XRCC5, ZBTB18, ZFP36L2, ZG16B

Column: media-6.xlsx-scTAM-resistance-M-Genes_defining_the_single-cell_signarue_of_tamoxifen_resistance_derived_from_malignant_cells_scTAM-resistance-M
Genes (286): AAK1, ACBD3, ADAM17, AGR2, AKAP17A, ANKRD30B, AP1AR, ARCN1, ARF1, ARF4, ARFGAP3, ARL1, ARL4A, ARL8B, ARMCX1, ARMCX3, ASNS, ATF3, ATF4, ATXN1, BEX2, BNIP3L, BTG1, C15orf61, CALR, CALU, CANX, CCDC186, CCPG1, CD44, CD55, CDK2AP2, CDV3, CDYL, CEBPG, CHD2, CHMP2B, CHPF, CIRBP, CISD2, CKAP4, CKS1B, CLIC4, COPB2, COPE, COPG1, COQ10B, CREBRF, CRELD2, CSGALNACT2, CYCS, DDIT3, DDIT4, DDOST, DDX10, DDX18, DDX21, DHCR7, DNAJB11, DNAJB9, DNAJC10, DNAJC12, DNAJC3, DST, EIF1, EIF2AK3, EIF2S2, EIF4EBP1, EPRS1, ERLEC1, ERP29, ESRP1, FAM110B, FAM241A, FBXO32, FDFT1, FDPS, FICD, FKBP11, FKBP14, FKBP2, FNIP1, FTH1, FTL, GABARAPL1, GADD45A, GCLM, GDF15, GEM, GFPT1, GHITM, GMPPB, GNL3, GOLGA2, GOLGA4, GOLGB1, GOLPH3L, GOLT1B, GORASP2, GOT1, GTPBP2, H2AC25, HBEGF, HBP1, HDLBP, HECTD1, HERPUD1, HM13, HMGCR, HMGCS1, HMOX1, HOOK2, HSP90B1, HSPA13, HSPA5, HSPA9, HYOU1, IARS1, IBTK, IDI1, IFRD1, INSIG1, JMJD1C, JUN, JUND, KCNE4, KDELR2, LARP1B, LARP6, LDLR, LMAN1, LMAN2, LRRC59, LRRFIP1, LURAP1L, LYSMD3, LZTFL1, MAF1, MAFG, MANF, MAP1LC3B, MAP4, MAPK6, MBNL2, MCFD2, MIA2, MIA3, MKNK2, MORF4L2, MRPS6, MSMO1, MT-ATP8, MT-ND4L, MT-ND5, MT1E, MT1F, MT1G, MT1X, MT2A, MTDH, MTHFD2, MYC, MYDGF, NANS, NARS1, NEU1, NFKBIA, NIBAN1, NUCB2, NUPR1, OSBP, OSER1, OSTC, P4HB, PCMTD1, PDIA3, PDIA4, PDIA6, PELO, PGM3, PHGDH, PJA2, PLCG2, PLPP5, PNPLA8, PNRC1, PPIB, PPIF, PPP1R15A, PRRC1, PSAP, RAB5A, RABAC1, RASEF, RB1CC1, RBCK1, RBM39, RHOQ, RPN1, RPN2, RRBP1, RSL24D1, SC5D, SCD, SDF2L1, SEC11C, SEC24D, SEC31A, SEC61A1, SEC61B, SEC61G, SEL1L, SELENOK, SELENOS, SEPHS2, SERP1, SESN2, SF3B5, SHMT2, SLC25A36, SLC30A1, SLC35B1, SLC38A1, SLC38A2, SLC39A7, SLC3A2, SLC7A11, SLC9D1, SLK, SPAG9, SPCS2, SPIRE1, SPSB3, SPTY2D1, SQLE, SQSTM1, SRP19, SRP54, SRP72, SRPRA, SRPRB, SSR1, SSR2, SSR3, STX3, STX5, SUCO, SURF4, SYF2, TAF1D, TARS1, TAX1BP1, TCEA1, TCEAL9, TCP11L2, TDG, TFG, TGIF1, THRAP3, TKT, TMED10, TMED5, TMED7, TMED9, TMEM258, TMEM263, TMEM41B, TMF1, TRAM1, TRIB3, TRIM27, TSPYL2, TXNRD1, UBC, UBE2B, UFM1, UNC5B, USO1, VEGFA, WIPI1, XPOT, YIPF5, YPEL5, ZBTB43, ZNF165, ZNF292

Column: media-4.xlsx-up-gene
Caption: epithelial cells (BEp), luminal progenitor cells (LEp_prog), and mature luminal cells (LEp), (Supplementary Tables 2-**4**)  Supplementary Table 4: Comparison of tamoxifen and control treated mature luminal cells (LEp) from normal samplesTab 1. Upregulated genes with tamoxifen treatment within LEpTab 2. Enriched Hallmark gene sets for upregulated genes within LEpTab 3. Enriched gene sets from curated breast cancer signatures for upregulated genes within LEpTab 4. Downregulated genes with tamoxifen treatment within LEpTab 5. Enriched Hallmark gene sets for downregulated genes within LEpTab 6. Enriched gene sets from curated breast cancer signatures for downregulated genes within LEp
Genes (85): AGR2, AREG, ARF4, ARID4B, ARL5B, ATF3, BAZ1A, BBC3, BHLHE40, BTG1, CCDC186, CCNL1, CDK2AP2, CHD2, CHIC2, CLK1, CREBRF, CSRNP1, CTNNAL1, DDIT3, DNAJB9, DUSP5, EGR1, EIF4A2, EREG, FKBP11, FOSB, GADD45A, GPBP1, HBP1, HERPUD1, HIVEP2, HMGCS1, HNRNPC, HSP90B1, HSPA13, HSPA5, IFRD1, IFT57, IL32, KDM6B, LMAN1, LURAP1L, MANF, MAP1LC3B, MGP, MT1E, MT1G, MT1X, MT2A, NEDD4L, NFIL3, NFKBIA, NFKBIB, NPFFR2, OSER1, OSTC, PNRC1, POLR1H, PPIG, PPP1R10, PPP1R15A, PTHLH, RAB21, RB1CC1, RBBP6, RBM39, REL, RNF114, RSRC2, SEC61B, SELENOK, SERP1, SLC30A1, SPAG9, STC1, TAF1D, TBC1D15, TFPI, TNF, UBB, UBC, WTAP, ZBTB10, ZNF292

Column: media-4.xlsx-down-gene
Genes (139): ACTB, ACTG1, ACTN1, ACTN4, ADIRF, ANXA1, ANXA11, ANXA2, ANXA3, AP2M1, ARF6, ARPC3, ATP5F1C, ATP5F1D, ATP5MC3, AURKAIP1, BCAP29, BMERB1, BRK1, C1QBP, CACYBP, CALD1, CALM1, CAPN2, CARHSP1, CAST, CAVIN1, CCK, CCN1, CCND1, CCT7, CD24, CD47, CD59, CD81, CD9, CFL1, CLIC6, COTL1, COX5A, COX5B, COX6C, COXFA4, CTSB, CYB5A, CYB5R3, DHRS7, DSC2, DUSP4, EEIG1, EZR, F3, FABP5, FHL2, FKBP4, FOXA1, FXYD5, GAPDH, GOLM1, GSTP1, GTF3C6, HEBP2, HIGD1A, IFITM3, IGFBP4, IQGAP1, ITGB6, ITM2B, ITPRIPL2, JPT1, KRT15, KRT16, KRT19, KRT6B, KRT7, KRT8, LAPTM4B, LDHA, LYPD3, MARCKSL1, MREG, MRPL20, MRPS34, MT-ATP6, MT-CO3, MT-ND6, MYH9, MYOF, MZT2B, NDUFB10, NDUFB2, NHERF1, NINJ1, PA2G4, PDAP1, PEBP1, PERP, PFN1, PGK1, PGLS, PHB1, PKM, PLIN3, PLOD2, PMP22, PODXL, POLR2L, PPA1, PRLR, PRSS23, PTMS, REEP5, RHOC, RIN2, S100A10, S100A11, S100A16, S100A4, S100A9, SLPI, SOX9, SPINT2, SYPL1, TACSTD2, TGM2, THBS1, TMSB10, TMSB4X, TNFSF10, TPI1, TPM1, TPM4, TSFM, TSPO, VAMP8, VDAC1, WFDC2, WWC1, ZFP36L2

Column: media-8.xlsx-up-gene
Caption: clusters compared to the responsive cluster 2 (Extended Data Fig. 5A, complete list in **Supplementary Tables 8**)  Supplementary Table 8: Comparison of upregulated and downregulated genes in resistant cell subpopulation cluster 3 compared to cluster 2Tab 1. Upregulated genes with tamoxifen treatment within cluster 3 compared to cluster 2Tab 2. Enriched Hallmark gene sets for upregulated genes within cluster 3 compared to cluster 2Tab 3. Enriched gene sets from curated breast cancer signatures for upregulated genes within cluster 3 compared to cluster 2Tab 4. Downregulated genes with tamoxifen treatment within cluster 3 compared to cluster 2Tab 5. Enriched Hallmark gene sets for downregulated genes within cluster 3 compared to cluster 2Tab 6. Enriched gene sets from curated breast cancer signatures for downregulated genes within cluster 3 compared to cluster 2Tab 7. Genes defining scTAM-resistance-C3
Genes (528): ACTB, ACTG1, ACTN1, ADIRF, ANAPC11, ANTKMT, ANXA1, ANXA11, ANXA2, ANXA3, AP1S1, AP2M1, AP2S1, APRT, AQP3, ARL2, ARL3, ARL6IP4, ARLN, ARPC1A, ARPC2, ARPC3, ATOX1, ATP1B1, ATP5F1C, ATP5F1D, ATP5F1E, ATP5IF1, ATP5MC1, ATP5MC3, ATP5MF, ATP5MG, ATP5MJ, ATP5MK, ATP5PD, ATP5PF, ATP5PO, ATP6V0E1, ATP6V1F, AURKAIP1, B2M, BAMBI, BASP1, BATF, BCAP31, BCL7C, BID, BLOC1S1, BOLA3, BRK1, BST2, BTF3, BZW1, C19orf53, C1QBP, C1orf21, CA2, CACYBP, CALM1, CALM2, CALM3, CAP1, CAPZB, CARD19, CARHSP1, CAVIN1, CBX3, CCDC85B, CCK, CCN1, CCND1, CCT2, CCT3, CCT6A, CD24, CD47, CD59, CD63, CD81, CD9, CDC42, CENPX, CFL1, CHCHD1, CHCHD10, CIB1, CISD3, CITED4, CKB, CKLF, CLDN3, CLTB, COA3, COA4, COPS9, COX4I1, COX5A, COX5B, COX6A1, COX6B1, COX6C, COX7A2, COX7B, COX7C, COX8A, COXFA4, CSTB, CTNNB1, CTTN, CTXN1, CYB5A, CYP1A1, CYP1B1, DBI, DCTPP1, DDT, DIO2, DIO3, DMKN, DNAJC15, DPY30, DRAP1, DYNLL1, DYNLT1, EBPL, ECHS1, EFHD1, EGLN3, EID1, EIF5A, ELOB, EMC6, EMP2, ENO1, EPPK1, ERH, ETFB, EVA1B, FAAP20, FIBP, FKBP3, FKBP4, FLNA, FXYD3, FXYD5, GADD45GIP1, GAL, GALNT6, GAPDH, GATA3, GEMIN6, GFUS, GLRX, GLUL, GNG5, GOLM1, GPRC5A, GSTM3, GSTO1, GSTP1, GTF2A2, GTF2H5, GTF3C6, GUK1, H1-2, H2AJ, H3-3A, HDAC1, HEBP2, HIF1A, HIGD1A, HMGB1, HMGB3, HMGN3, HNRNPA2B1, HNRNPM, HRAS, HSBP1, HSBP1L1, HSD17B10, HSP90AA1, HSPA8, HSPB1, HSPE1, IAH1, ID1, ID3, IFI6, IFITM2, IFITM3, IGFBP3, IL24, ITGA2, ITGB1BP1, JPT1, KHDRBS1, KRT18, KRT19, KRT7, KRT8, KRTCAP3, KTN1, LAGE3, LAMTOR2, LAMTOR4, LAMTOR5, LCN2, LDHA, LDHB, LEPROTL1, LGALS1, LGALS3, LRP10, LSM2, LSM3, LSM4, LSM5, LSM7, LY6E, MACROH2A1, MARCKSL1, MCRIP2, MDH2, MDK, METTL26, MGST2, MGST3, MICOS10, MICOS13, MIF, MLF2, MRPL12, MRPL13, MRPL14, MRPL16, MRPL20, MRPL22, MRPL27, MRPL28, MRPL33, MRPL34, MRPL36, MRPL40, MRPL41, MRPL51, MRPL57, MRPS18C, MRPS21, MRPS23, MRPS34, MRPS7, MSRB1, MSRB2, MTLN, MUC1, MYH9, MYL12A, MYL12B, MYL6, MYOF, MZT2B, NAA20, NAA38, NDUFA12, NDUFA2, NDUFA3, NDUFA8, NDUFAB1, NDUFAF3, NDUFAF8, NDUFB1, NDUFB10, NDUFB11, NDUFB2, NDUFB3, NDUFB4, NDUFB6, NDUFB7, NDUFB8, NDUFB9, NDUFC1, NDUFC2, NDUFS5, NDUFS6, NDUFV2, NEDD8, NHERF1, NHERF2, NHP2, NICOL1, NIT2, NME1, NME3, NME4, NOP10, NR2F6, NTAN1, NTHL1, NUTF2, OCIAD2, ORM1, ORMDL2, OSMR, PAFAH1B3, PARK7, PBX1, PCBD1, PDCD5, PDCD6, PEBP1, PEX11A, PFDN5, PFN1, PGAM1, PGK1, PGLS, PGRMC1, PHB1, PHLDA1, PHPT1, PIGF, PKIB, PKM, PLAUR, PLOD2, PMP22, POLR2F, POLR2H, POLR2L, POLR3K, POMP, PPA1, PPIA, PPP1R14B, PRDX1, PRDX2, PRELID1, PRKDC, PSMA1, PSMA2, PSMA3, PSMA4, PSMA5, PSMA7, PSMB1, PSMB2, PSMB3, PSMB5, PSMB6, PSMB7, PSMB8, PSMC1, PSMC3, PSMD2, PSME1, PSME2, PTGR1, PTHLH, PTMA, PTMS, PYCARD, RAB11FIP1, RAB13, RAB25, RAN, RANBP1, RARRES1, RBIS, RBM8A, RBX1, REEP5, RER1, REX1BD, RHOA, RHOC, RNASEH2C, RNF213, RPA3, RPL15, RPL19, RPL23, RPL23A, RPL24, RPL26L1, RPL27, RPL31, RPL7A, RPS25, RPS26, RPS27A, RPS7, RPSA, RRP7A, RUNX1, S100A1, S100A10, S100A11, S100A13, S100A16, S100A6, SAP18, SCCPDH, SDCBP, SDHC, SEC14L1, SELENOH, SELENOW, SEM1, SERPINE2, SET, SF3B6, SFPQ, SFT2D1, SH3BGRL3, SIVA1, SKP1, SLC16A6, SLC25A5, SLC40A1, SLIRP, SLX9, SMIM22, SNCG, SNF8, SNRNP25, SNRPB, SNRPD1, SNRPD2, SNRPD3, SNRPE, SNRPF, SNRPG, SPCS1, SPINK1, SQOR, SRD5A3, SRI, SRP14, SRPK1, SRSF2, SRSF3, SRSF7, SRSF9, SSBP1, SSNA1, STARD10, STC1, STUB1, SUB1, SUMO2, SUMO3, SYNGR2, TACSTD2, TAF10, TALDO1, TCIM, TFAP2A, TFF3, TGFB2, TGM2, TGOLN2, THOC7, TIMCC, TIMM13, TIMM8B, TIMP1, TLE5, TM4SF1, TMA7, TMBIM4, TMC5, TMEM126A, TMEM147, TMEM14B, TMEM160, TMEM165, TMEM179B, TMEM238, TMEM40, TMEM50A, TMEM54, TMSB10, TMSB4X, TNC, TNFRSF11B, TPI1, TPM1, TPM3, TPM4, TPRKB, TRAPPC1, TRAPPC2L, TRIB2, TRPS1, TSFM, TSPAN15, TSPAN3, TSPO, TUBA1A, TUBA1B, TUBB, TUBB4B, TXN, TXNDC17, UBA52, UBE2L3, UBE2N, UBL5, UQCC3, UQCR10, UQCR11, UQCRB, UQCRH, UQCRQ, UROS, USP53, VAMP8, VDAC3, VIM, VPS29, VWA1, WDR1, WFDC2, XBP1, XRCC5, YBX1, YWHAB, ZFP36L2

Column: media-8.xlsx-down-gene
Genes (879): AAK1, AARS1, ABHD5, ABI1, ABLIM1, ACADSB, ACBD3, ADAM17, ADK, ADPRS, AEN, AFF4, AGR2, AHI1, AIMP1, AKAP17A, AKAP9, AKTIP, ALCAM, ALG2, ALKBH7, ANG, ANKRD10, ANKRD11, ANKRD12, ANKRD30B, AP1AR, APOD, APOL6, ARCN1, ARF1, ARF4, ARFGAP3, ARFIP2, ARGLU1, ARHGEF2, ARHGEF35, ARHGEF38, ARID5A, ARL1, ARL4A, ARL8B, ARMCX3, ARMCX6, ASNS, ASPHD1, ATF2, ATF3, ATF4, ATF6, ATG101, ATG3, ATP8B1, ATXN1, ATXN2L, AZI2, BAG1, BBC3, BCAS2, BET1, BEX2, BEX4, BEX5, BFAR, BHLHE40, BLOC1S6, BNIP2, BNIP3, BNIP3L, BOD1, BOD1L1, BPNT2, BRD1, BRD2, BRD4, BRWD1, BSDC1, BTBD7, BTG1, BUB3, C12orf57, C15orf61, C5orf24, CALCOCO2, CALR, CALU, CAMLG, CAMTA2, CANX, CAPN7, CAPN8, CARS1, CAST, CAT, CBX4, CCDC174, CCDC186, CCDC47, CCDC50, CCDC59, CCNB1IP1, CCNL1, CCPG1, CD44, CD55, CD99, CDC37L1, CDC42EP1, CDK13, CDK2AP2, CDV3, CDYL, CEBPB, CEBPG, CEBPZ, CEP57, CERS4, CGGBP1, CHAC1, CHD2, CHD9, CHIC2, CHMP2B, CHMP4B, CHORDC1, CHP1, CHPF, CHTOP, CIRBP, CIRSR, CISD2, CKAP4, CKS1B, CLEC11A, CLIC4, CLINT1, CLIP1, CLK1, CLK3, CNBP, COBL, COG3, COPA, COPB1, COPB2, COPE, COPG1, COQ10B, COX19, COX7A2L, CPEB2, CPEB4, CRB3, CREB3, CREBRF, CREBZF, CRELD2, CRY1, CSGALNACT2, CSNK1A1, CSNK2A1, CSRNP1, CTDSPL2, CTNNAL1, CTU1, CWC25, CYCS, CYLD, CYP51A1, DAAM1, DAP, DAPK3, DDIT3, DDIT4, DDOST, DDX10, DDX17, DDX18, DDX21, DDX3X, DDX50, DEDD2, DEK, DENND4A, DERL2, DESI2, DHX36, DNAJB11, DNAJB2, DNAJB9, DNAJC1, DNAJC10, DNAJC12, DNAJC3, DST, DUSP1, DUSP10, DUSP14, DUSP16, DUSP8, ECH1, ECSIT, EDEM1, EDF1, EEF1D, EEF2, EEF2K, EFL1, EFNA1, EHD4, EHF, EIF1, EIF1B, EIF2A, EIF2AK3, EIF2S2, EIF2S3, EIF3J, EIF4B, EIF4EBP1, EIF4G3, EIF5, ELF1, EMC2, EMD, EPB41, EPC1, EPRS1, EPS8L1, ERG28, ERLEC1, ERN1, ERO1A, ERP29, ERP44, ERRFI1, ESRP1, EXOSC1, EXOSC8, EXPH5, FAM110B, FAM133B, FAM174B, FAM177A1, FAM241A, FAM3B, FAR1, FBXO32, FBXO42, FDPS, FEM1B, FEM1C, FICD, FKBP11, FKBP14, FKBP2, FNBP4, FNDC3A, FNIP1, FNTA, FOSL2, FRMD4B, FSIP1, FTH1, FTL, FYRD1, GABARAPL1, GADD45A, GADD45B, GADD45G, GATAD2A, GCC2, GCLC, GCLM, GDF15, GEM, GFPT1, GGA2, GGNBP2, GHITM, GLCCI1, GMPPB, GNAI3, GNL3, GOLGA2, GOLGA4, GOLGA5, GOLGB1, GOLPH3L, GOLT1B, GORASP2, GOT1, GPANK1, GPAT3, GPBP1L1, GPCPD1, GPD1L, GPR108, GPT, GPT2, GTF2F2, GTPBP2, H1-0, H2AC25, H2BC15, HAX1, HBEGF, HBP1, HDLBP, HECTD1, HERC4, HERPUD1, HILPDA, HINT2, HK2, HM13, HMGA1, HMGCR, HMGCS1, HMOX1, HNRNPA0, HNRNPC, HOMER2, HOOK1, HOOK2, HSP90B1, HSPA13, HSPA5, HSPA9, HSPD1, HYI, HYOU1, IARS1, IBTK, ICA1, IDI1, IFIH1, IFRD1, IFT20, IGBP1, IKZF5, ILF2, INSIG1, INSIG2, INTS6, IRF1, IRS2, ISCA1, ISG20, ITGAV, ITPKC, JAK1, JDP2, JMJD1C, JOSD1, JUN, JUND, KAT6B, KCMF1, KDELR1, KDELR2, KIAA0040, KIAA1217, KIF16B, KIF5B, KLF4, KLF6, KLHL21, KLHL24, KMT2A, KPNA4, KRT16, LARP1B, LARP6, LDAF1, LDLR, LENG1, LENG8, LGALSL, LITAF, LMAN1, LMAN2, LMO4, LNX2, LPIN1, LRIF1, LRRC59, LRRFIP1, LRRFIP2, LTN1, LURAP1L, LYSMD3, LZTFL1, MACF1, MAF1, MAFF, MAFG, MAFK, MAGT1, MANBAL, MANF, MAP1LC3B, MAP2K1, MAP4, MAPK6, MARCHF3, MAX, MBNL2, MCFD2, MCUB, MCUR1, MED10, MED19, MED8, MIA2, MIA3, MICALL2, MIER1, MIOS, MIPOL1, MKNK2, MLEC, MOB2, MOK, MORF4L2, MPHOSPH10, MPHOSPH8, MRPL49, MRPS10, MRPS6, MSMO1, MT-ATP6, MT-ATP8, MT-CO1, MT-CO2, MT-CYB, MT-ND1, MT-ND2, MT-ND4, MT-ND4L, MT-ND5, MT1E, MT1F, MT1G, MT1M, MT1X, MT2A, MTDH, MTFR1, MTHFD2, MVD, MXD1, MYC, MYDGF, MYO5C, N4BP1, N4BP2L2, N4BP3, NAA50, NAMPT, NANS, NAPA, NARS1, NDUFAF2, NEBL, NEDD4, NEDD4L, NEU1, NFE2L1, NFE2L2, NFKBIA, NFKBIB, NFKBIL1, NIBAN1, NKAPD1, NKTR, NMI, NOL7, NOP53, NOP58, NR1D2, NRARP, NRBF2, NSRP1, NTN4, NUB1, NUCB2, NUMB, NUPR1, NXT1, OBP2B, OFD1, OGA, OGT, OS9, OSBP, OSBPL1A, OSBPL2, OSER1, OSTC, P4HB, PABPC1, PAK1, PARD6B, PARP2, PBRM1, PCDH1, PCK2, PCMTD1, PDCD4, PDCD7, PDIA3, PDIA4, PDIA5, PDIA6, PDLIM4, PDRG1, PEA15, PELO, PFDN1, PFDN2, PGM3, PGRMC2, PHACTR4, PHF1, PHF20L1, PHGDH, PHLDA2, PIK3C2A, PIM3, PIP4P1, PITX1, PJA2, PKN2, PLCG2, PLEKHF2, PLPP5, PMAIP1, PMEPA1, PMM2, PNPLA2, PNPLA8, PNRC1, PNRC2, POLR1F, PPIB, PPIF, PPIG, PPP1CB, PPP1R15A, PPP1R2, PPP2R2A, PQBP1, PREB, PRELID3B, PRP4K, PRPSAP2, PRRC1, PRSS16, PRSS22, PRSS8, PRXL2C, PSAP, PSAT1, PSME4, PTP4A1, PWWP2A, PYCR1, RAB10, RAB18, RAB1A, RAB22A, RAB40B, RAB5A, RAB9A, RABAC1, RABGGTB, RAD23B, RALA, RALGPS2, RASEF, RASSF1, RB1CC1, RBBP4, RBCK1, RBFA, RBL2, RBM26, RBM39, RBMX2, RCC2, REL, RHOQ, RHOV, RIOK3, RIPK2, RMND5A, RNF10, RNF114, RNF149, RNF169, RNF187, RNF19A, RNF223, RNF6, RNMT, RORC, RP9, RPAIN, RPN1, RPN2, RPS27, RRAGC, RRBP1, RSF1, RSL1D1, RSL24D1, RSRC2, RTCB, RTN3, SARAF, SARNP, SBDS, SC5D, SCFD1, SDC4, SDCBP2, SDF2L1, SEC11C, SEC13, SEC16A, SEC22B, SEC23B, SEC24A, SEC24D, SEC31A, SEC61A1, SEC61G, SEC63, SEL1L, SELENOF, SELENOK, SELENOP, SELENOS, SEPHS2, SERP1, SESN2, SETD5, SETD7, SEZ6L2, SF3A2, SF3B2, SF3B5, SGF29, SH3BGR, SH3BP5, SH3GLB1, SH3YL1, SHMT2, SHOC2, SHTN1, SIAH2, SIRAL2, SIRT1, SIRT2, SLC1A4, SLC1A5, SLC25A36, SLC25A6, SLC2A1, SLC30A1, SLC35B1, SLC38A1, SLC38A2, SLC39A7, SLC3A2, SLC44A1, SLC50A1, SLC52A2, SLC7A1, SLC7A11, SLC7A8, SLC9A1, SLC9D1, SLK, SLU7, SMARCA2, SMCO4, SMG1, SNIP1, SNRPN, SNW1, SNX9, SON, SP100, SPAG9, SPATA13, SPCS2, SPCS3, SPIRE1, SPNS2, SPOPL, SPSB3, SPTLC2, SPTY2D1, SQLE, SQSTM1, SREBF2, SREK1, SREK1IP1, SRGAP1, SRP19, SRP54, SRP68, SRP72, SRPRA, SRPRB, SRRM2, SRSF11, SSR1, SSR2, SSR3, STC2, STK40, STT3A, STT3B, STX3, STX5, SUCO, SUN1, SURF4, SVIL, SYF2, SYVN1, TAF1D, TARS1, TASOR2, TAX1BP1, TBC1D4, TCEA1, TCEAL9, TCF12, TCP11L2, TDG, TERF2IP, TFDP2, TFG, TGIF1, THAP5, THG1L, THRAP3, THUMPD1, THUMPD3, TIMM10B, TIMM17A, TIMM44, TKT, TLCD5, TM9SF3, TMED10, TMED2, TMED5, TMED7, TMED9, TMEM106B, TMEM125, TMEM184A, TMEM214, TMEM258, TMEM263, TMEM39A, TMEM41B, TMEM45B, TMEM87A, TMF1, TMOD3, TNFRSF12A, TNFSF10, TNIP1, TOM1L1, TOP1, TOX3, TOX4, TPD52, TPD52L1, TPPP3, TRA2A, TRA2B, TRABD, TRAM1, TRIB1, TRIB3, TRIM27, TRIM29, TRIP11, TSC22D1, TSLIG2, TSPYL2, TSSC4, TULP3, TXNRD1, UACA, UBA5, UBALD1, UBAP1, UBC, UBE2B, UBE2D3, UBE2H, UBE2Z, UBL3, UBXN1, UBXN4, UCHL3, UFM1, UNC5B, UPF2, UPF3B, UQCC4, USO1, USP1, USP12, USP16, USP3, USP36, USP47, UVRAG, VAV3, VEGFA, VPS36, VPS4B, VSIG10L2, WARS1, WASF2, WBP2, WBP4, WDFY2, WDR33, WDR43, WDR45, WEE1, WHAMM, WIPI1, WSB1, XPC, XPOT, YARS1, YIPF4, YIPF5, YKT6, YME1L1, YPEL5, YTHDC1, ZBTB21, ZBTB43, ZC3H13, ZC3H15, ZC3H7A, ZCCHC7, ZFAND1, ZFAND2A, ZFAND3, ZFAND5, ZFP36, ZFPL1, ZFR, ZMYM5, ZNF165, ZNF22, ZNF24, ZNF292, ZNF331, ZNF419, ZNF622, ZNF791, ZNF841, ZNF91, ZRANB2, ZRSR2

Column: media-8.xlsx-cluster_12_resistance_signature-Cluster_12_tamoxifen_resistance_signature_scTAM-resistance-C12
Genes (300): ACTB, ACTG1, ADIRF, ANAPC11, ANXA1, ANXA11, ANXA3, AP2S1, APRT, AQP3, ARLN, ARPC2, ARPC3, ATOX1, ATP1B1, ATP5F1C, ATP5F1D, ATP5F1E, ATP5IF1, ATP5MC1, ATP5MC3, ATP5MF, ATP5MG, ATP5MJ, ATP5MK, ATP5PD, ATP5PF, ATP6V0E1, AURKAIP1, B2M, BATF, BRK1, BST2, C19orf53, C1QBP, C1orf21, CALM1, CAPZB, CARD19, CARHSP1, CCK, CCND1, CCT2, CCT3, CCT6A, CD24, CD47, CD59, CD63, CD81, CD9, CENPX, CFL1, CHCHD1, CHCHD10, CIB1, CISD3, CITED4, CKB, CLDN3, CLTB, COA3, COA4, COPS9, COX4I1, COX5A, COX5B, COX6A1, COX6B1, COX6C, COX7A2, COX7B, COX7C, COXFA4, CSTB, CTXN1, CYB5A, CYP1B1, DBI, DCTPP1, DIO2, DRAP1, DYNLL1, DYNLT1, EBPL, EID1, ELOB, EMP2, ENO1, EVA1B, FKBP4, FLNA, FXYD3, FXYD5, GADD45GIP1, GAPDH, GATA3, GFUS, GLUL, GNG5, GSTM3, GSTO1, GSTP1, GTF2A2, GTF3C6, H2AJ, H3-3A, HEBP2, HIGD1A, HRAS, HSBP1, HSP90AA1, HSPA8, HSPB1, HSPE1, ID1, ID3, IFITM2, IFITM3, IL24, ITGA2, JPT1, KRT18, KRT19, KRT7, KRT8, KTN1, LAMTOR5, LDHA, LGALS1, LGALS3, LSM2, LSM5, LY6E, MACROH2A1, MARCKSL1, METTL26, MGST3, MICOS10, MICOS13, MIF, MRPL12, MRPL14, MRPL20, MRPL36, MRPL41, MRPL51, MRPL57, MRPS21, MRPS34, MUC1, MYL12A, MYL12B, MYL6, MZT2B, NDUFA12, NDUFA2, NDUFA3, NDUFAB1, NDUFAF8, NDUFB1, NDUFB10, NDUFB2, NDUFB3, NDUFB4, NDUFB6, NDUFB7, NDUFB8, NDUFB9, NDUFC1, NDUFC2, NDUFS5, NDUFS6, NDUFV2, NEDD8, NHP2, NME1, NME4, NOP10, OCIAD2, ORMDL2, PAFAH1B3, PARK7, PDCD5, PDCD6, PFDN5, PFN1, PGK1, PGLS, PHB1, PKM, POLR2L, POMP, PPA1, PPIA, PPP1R14B, PRDX1, PRDX2, PSMA2, PSMA4, PSMA7, PSMB1, PSMB2, PSMB3, PSMB5, PSMB6, PSMB7, PSMB8, PSME2, PTMS, PYCARD, RAB13, RAN, RANBP1, RARRES1, RBX1, REEP5, RHOC, RNF213, RPL23A, RPL26L1, RPL27, RPS26, RPS7, S100A1, S100A10, S100A11, S100A13, S100A16, S100A6, SAP18, SELENOW, SEM1, SH3BGRL3, SKP1, SLC40A1, SLIRP, SMIM22, SNF8, SNRNP25, SNRPD1, SNRPD2, SNRPD3, SNRPE, SNRPF, SNRPG, SPCS1, SQOR, SRD5A3, SRI, SRP14, SRSF2, SRSF3, SRSF7, SRSF9, SSBP1, STC1, SUB1, SUMO2, SYNGR2, TACSTD2, TALDO1, TCIM, TFF3, TIMM8B, TIMP1, TM4SF1, TMA7, TMBIM4, TMC5, TMEM147, TMEM14B, TMEM50A, TMSB10, TMSB4X, TPI1, TPM1, TPM3, TPM4, TRPS1, TSPAN15, TSPO, TUBA1A, TUBB, TUBB4B, TXN, TXNDC17, UBE2L3, UBL5, UQCR10, UQCR11, UQCRH, UQCRQ, VAMP8, VDAC3, VWA1, WFDC2, XBP1, YWHAB, ZFP36L2
